Paper: PMC8748950
Source: Rummagene, which extracts columns of genes from supplementary tables. Genes are given as human symbols even where the study used another organism, and not in the table's order.

Column: 41598_2021_Article_3427.nxml--Gene
Caption: two largest significant clusters (A and B) had significantly more cases than controls, encompassing **4**  Unique genes from case dominated preterm birth clusters shown in Fig. 2: Cluster A and Cluser *AlphabeticallAPPCASRCTTNCXCL8 (IL-8)CXCR4FOXO3MAPK8STAT5ACHRM1EGFEGFRPAK1WASF 1WASL
Genes (9): TBX5 QRFP AOAH ATM COL16A1 MYH14 CHST4 SORBS1 TCFL5

Column: 41598_2021_Article_3427.nxml--Genes
Genes (12): EGF FOXO3 CHRM1 CXCR4 APP EGFR CASR STAT5A WASL MAPK8 PAK1 CTTN
